Paper: PMC11573991
Source: Rummagene, which extracts columns of genes from supplementary tables. Genes are given as human symbols even where the study used another organism, and not in the table's order.

Column: 44276_2024_112_MOESM2_ESM.xlsx-Table_S1-Supplementary_Table_1_Cell-type_annotation_for_each_clusters
Genes (9): C12orf57, C2, C3, C4A, C5, C6, C7, C9, SUPT20H

Column: 44276_2024_112_MOESM2_ESM.xlsx-Table_S3-Supplementary_Table_3_Statistical_testing_result_for_each_endothelial_subcluster
Genes (1813): A2M, A4GALT, ABCA1, ABCC9, ABCE1, ABHD2, ABI3BP, ABL2, ACAN, ACAP2, ACE, ACKR1, ACKR3, ACKR5, ACLY, ACO2, ACSL3, ACTA2, ACTB, ACTN4, ACTR1B, ACTR3, ACVRL1, ADAM17, ADAM9, ADAMTS1, ADAMTS12, ADAMTS2, ADAMTS4, ADAMTS9, ADAP2, ADCY3, ADD3, ADGRA2, ADGRF5, ADGRG6, ADGRL4, ADH5, ADIPOR1, ADIPOR2, ADM, ADNP, ADO, ADRM1, AEBP1, AFAP1L1, AFAP1L2, AFDN, AGFG2, AGRN, AHR, AHSA1, AIDA, AIF1L, AKAP12, AKAP13, ALDH1A1, ALDH2, ALDH3A2, ALYREF, AMMECR1L, AMOTL1, ANGPT2, ANGPTL2, ANKRD17, ANO1, ANTXR1, ANXA1, ANXA2, ANXA5, ANXA6, AP1S2, AP3S1, APCDD1, API5, APLNR, APLP2, APMAP, APOBEC3C, APOD, APOL6, APOLD1, APPL1, AQP1, ARF3, ARF4, ARFGAP3, ARHGAP15, ARHGAP18, ARHGAP29, ARHGAP31, ARHGAP42, ARHGDIB, ARHGEF1, ARHGEF12, ARHGEF17, ARID1A, ARL15, ARL2, ARL2BP, ARL5B, ARL6IP1, ARLN, ARPC2, ARPC5L, ARPP19, ARRDC2, ARRDC3, ARSB, ASAH1, ASCC3, ASPH, ASPN, ATF2, ATF3, ATF6, ATG4C, ATP11A, ATP11C, ATP1A1, ATP1B3, ATP2A2, ATP2B4, ATP2C1, ATP5F1A, ATP5F1E, ATP5MC2, ATP5MC3, ATP5MF, ATP5PB, ATP6AP1, ATP6AP2, ATP6V0B, ATP6V0D1, ATP6V1A, AXL, AZIN1, B3GNT5, BACE1, BACE2, BAG1, BAG3, BASP1, BAX, BCAP29, BCL6, BCL6B, BCLAF1, BEX3, BGN, BHLHE40, BICD2, BIRC2, BLCAP, BLOC1S6, BLTP2, BLTP3B, BMI1, BMP1, BMP4, BNIP3, BOLA3, BPNT2, BRD4, BTBD3, BTG2, BTG3, BZW1, C11orf96, C12orf57, C1QTNF1, C1R, C1S, C1orf198, C1orf54, C21orf91, C2CD4B, C5orf24, C6orf89, C7, CACNA1H, CADM3, CALCOCO1, CALCOCO2, CALCRL, CALD1, CALM1, CALU, CAMK2N1, CAMK4, CAMKK2, CAPN2, CAPZA1, CARM1, CAV1, CAV2, CAVIN2, CAVIN3, CBX3, CBX4, CBX6, CCDC107, CCDC3, CCDC80, CCDC82, CCDC86, CCDC92, CCL2, CCL21, CCN1, CCN2, CCND2, CCNL1, CCSER2, CCT2, CCT4, CCT7, CD200, CD248, CD276, CD320, CD34, CD36, CD4, CD44, CD55, CD63, CD74, CD81, CD83, CD9, CD93, CD99, CDC123, CDC27, CDC42BPA, CDC42BPB, CDC42EP1, CDC42EP3, CDC42SE1, CDC50A, CDH11, CDH13, CDH5, CDH6, CDK12, CDK6, CDKN1A, CDKN1C, CDKN2B, CEACAM1, CEBPB, CEBPD, CEBPG, CEMIP2, CEP290, CEP350, CERCAM, CERS6, CFL1, CFLAR, CGGBP1, CHCHD1, CHCHD10, CHCHD2, CHD2, CHD3, CHIC2, CHLSN, CHMP1B, CHMP2A, CHMP2B, CHMP5, CHORDC1, CHST11, CHST15, CHSY1, CITED2, CITED4, CKAP4, CLDN5, CLEC14A, CLIC1, CLIC2, CLIC4, CLIP1, CLK1, CLMN, CLTA, CLTC, CLU, CMC2, CMPK1, CMTM3, CMTM6, CNBP, CNN2, CNN3, CNOT12, CNOT6, CNTN4, COL12A1, COL14A1, COL15A1, COL18A1, COL1A1, COL1A2, COL3A1, COL4A1, COL4A2, COL5A1, COL5A2, COL5A3, COL6A1, COL6A2, COL6A3, COLEC12, COLGALT1, COMMD2, COPA, COPB2, COPG1, COPRS, COPS7A, COQ10B, COTL1, COX7A2, COX8A, COXFA4L2, CPE, CPM, CPNE2, CPNE5, CPQ, CPSF2, CPXM2, CREB3L2, CREM, CRIP2, CRISPLD2, CRTC3, CRYAB, CSF2RB, CSF3, CSGALNACT2, CSNK1E, CSNK2A1, CSPG4, CSRNP1, CSRP2, CST3, CSTB, CTBP1, CTCF, CTDSPL, CTNNA1, CTNNAL1, CTNNB1, CTNND1, CTSB, CTSC, CTSH, CTSK, CTSZ, CTTNBP2NL, CUX1, CWC22, CXCL12, CXCL2, CXXC5, CYB5A, CYB5D1, CYB5R3, CYBRD1, CYCS, CYGB, CYLD, CYYR1, DAB2IP, DAP, DAPK3, DBI, DCAF10, DCAF5, DCTD, DDR2, DDX18, DDX5, DENND11, DENND2B, DEPP1, DESI2, DGCR2, DGKH, DHFR, DIPK2B, DKK3, DLC1, DLGAP4, DLL4, DMD, DMTN, DNAJA1, DNAJA4, DNAJB1, DNAJB4, DNAJB6, DNAJC1, DNAJC13, DNPH1, DNTTIP2, DOC2B, DOK6, DPY19L4, DPYSL3, DR1, DSP, DST, DTX4, DUSP1, DUSP14, DUSP23, DUSP6, DUSP8, DYNC1LI1, DYNC1LI2, DYSF, DZIP1, EAPP, EBF1, ECM1, ECM2, EDF1, EDIL3, EDNRA, EDNRB, EEF1A1, EEF1B2, EFEMP1, EFEMP2, EFHD1, EFNA1, EFNA5, EFNB2, EGFL6, EGFL7, EGR1, EGR2, EHD2, EHD4, EI24, EIF1, EIF1B, EIF2AK2, EIF2S2, EIF3D, EIF3I, EIF3J, EIF4A1, EIF4A2, EIF4E2, EIF4G1, EIF4G2, EIF4G3, EIF4H, EIF5A, ELAVL1, ELF2, ELL2, ELN, ELOB, ELOC, ELOVL1, ELOVL5, EMC3, EMC7, EMCN, EMP1, EMP2, EMP3, ENAH, ENC1, ENO1, ENPEP, ENPP2, ENTPD1, ENTREP1, EPB41L1, EPB41L2, EPB41L3, EPC1, EPC2, EPHA2, EPS8, ERBIN, ERC1, ERF, ERLEC1, ERO1A, ERP44, ESAM, ESM1, ESRRA, ETS1, EWSR1, EXT1, EXT2, F2R, F2RL3, F3, F8, FABP4, FABP5, FAM107A, FAM107B, FAM114A1, FAM13C, FAM167B, FAM171A1, FAM177A1, FAM20C, FAM219A, FAM241A, FAM43A, FAM89A, FAM91A1, FAT1, FBLIM1, FBLN2, FBLN5, FBXL5, FBXO11, FBXO7, FCHO2, FEM1C, FERMT2, FEZ1, FGD5, FGFR1OP2, FGL2, FHL1, FHL5, FILIP1L, FJX1, FKBP1A, FKBP4, FLNA, FLNB, FLOT1, FLOT2, FLRT2, FLT1, FLT4, FMNL3, FN1, FNDC3B, FNIP2, FOS, FOSB, FOSL2, FOXC1, FOXF1, FOXK1, FOXN3, FOXO1, FOXP4, FRMD8, FRZB, FSCN1, FSTL1, FTH1, FTL, FUBP1, FXYD5, FXYD6, FYTTD1, FZD1, FZD4, FZD8, G3BP1, G3BP2, GALNT1, GASK1B, GBA1, GBP4, GCC2, GDI1, GEM, GFOD1, GGT5, GGT7, GID8, GIMAP8, GIT1, GIT2, GJA1, GJA4, GJA5, GJC1, GLIS2, GLMP, GLO1, GLTP, GLUL, GNA11, GNA12, GNAI1, GNAI2, GNAQ, GNAS, GNE, GNG11, GNG12, GNPTAB, GNS, GOLGA4, GOLIM4, GOLPH3, GPC4, GPCPD1, GPI, GPM6A, GPRC5B, GPX3, GPX8, GRAMD1A, GRB10, GRB2, GRINA, GRN, GRSF1, GSN, GSPT1, GSTO1, GSTP1, GUCY1A1, GUCY1A2, GUCY1B1, GYPC, H1-0, H1-10, H2AJ, H2AZ1, H2AZ2, H3-3A, H3-3B, HACD3, HAGH, HAPLN3, HAPSTR1, HBEGF, HCFC1, HCFC1R1, HCLS1, HEBP2, HECA, HECW2, HEG1, HERPUD1, HEY1, HEYL, HHAT, HIC1, HIF1A, HINT3, HIPK2, HIPK3, HM13, HNRNPAB, HNRNPF, HNRNPH2, HNRNPR, HOXA10, HOXD8, HOXD9, HPCAL1, HSP90AA1, HSP90AB1, HSPA1A, HSPA1B, HSPA5, HSPA8, HSPA9, HSPB1, HSPD1, HSPG2, HSPH1, HTRA1, ICAM1, ICAM4, ICMT, ID3, ID4, IDH2, IDI1, IER3, IFI27, IFI44L, IFI6, IFIT3, IFITM3, IFRD1, IGF2, IGF2R, IGFBP2, IGFBP3, IGFBP4, IGFBP5, IGFBP7, IKBIP, IL1R1, IL32, IL33, IL3RA, IL6, IL6ST, ILK, IMP3, INHBA, INHBB, INPP1, INSIG1, INSR, IPO11, IPO7, IQSEC1, IRAG1, IRF1, ISG15, ISYNA1, ITGA1, ITGA11, ITGA4, ITGA5, ITGA6, ITGA8, ITGAV, ITGB1, ITGB1BP1, ITGB5, ITIH5, ITM2A, ITM2C, ITPKC, ITPRID2, ITPRIP, ITPRIPL2, ITSN1, ITSN2, IVNS1ABP, JAG1, JAG2, JAM2, JAM3, JAZF1, JDP2, JMJD1C, JMY, JUN, JUNB, JUND, JUP, KANK2, KBTBD11, KBTBD2, KCNE4, KCTD12, KCTD15, KDM5C, KDM6B, KDR, KIAA0040, KIAA0319L, KIDINS220, KIF16B, KIF5B, KIRREL1, KITLG, KLF10, KLF4, KLF6, KLF7, KLF9, KLHDC10, KLHL21, KLHL23, KLHL24, KLHL42, KLHL5, KLK10, KMT2E, KNOP1, KPNA4, KPNA6, KPNB1, KRT18, KTN1, LAMA4, LAMB1, LAMC1, LAMTOR3, LAP3, LAPTM4B, LAPTM5, LBH, LDLR, LEF1, LEO1, LEPR, LGALS1, LGALS3BP, LGMN, LHFPL6, LIF, LIFR, LIMCH1, LIMS1, LIN7C, LINGO1, LITAF, LMAN2, LMCD1, LMNA, LMO4, LMO7, LMOD1, LONP2, LOXL2, LPCAT2, LPCAT4, LPL, LPP, LRATD2, LRBA, LRP1, LRP10, LRP5, LRP6, LRRC42, LRRC4B, LRRC58, LRRC59, LRRC8A, LRRC8C, LRRFIP1, LSM8, LTAP1, LTBP4, LUC7L, LURAP1L, LUZP1, LY6E, LY96, LYRM4, LYVE1, MACF1, MACROH2A1, MAF, MAFF, MAFK, MAGED2, MAML1, MAN1A1, MAN2A1, MAN2C1, MANBAL, MANF, MAP1B, MAP1LC3B, MAP2, MAP2K1, MAP2K3, MAP3K1, MAP3K20, MAP3K8, MAP4K4, MAP4K5, MAP7D1, MAPK1, MAPKAPK2, MAPRE2, MARCKS, MAST4, MATN2, MAZ, MBOAT7, MCAM, MCF2L, MCFD2, MCL1, MDH1, MDK, MECOM, MED10, MEDAG, MEF2A, MEF2D, MEOX1, MESD, MEST, METAP1, METRNL, MEX3D, MFAP2, MFGE8, MFN2, MFNG, MGST3, MICAL2, MIDN, MINDY2, MLEC, MLLT1, MLXIP, MMADHC, MMP11, MMP14, MMP2, MMRN1, MON1B, MPP7, MPRIP, MPZL1, MPZL2, MRC1, MRPL17, MRPL32, MRPL33, MRPL34, MRPL42, MRPS35, MSANTD3, MSC, MSL1, MSN, MSRB2, MSRB3, MSX1, MT1A, MT1X, MT2A, MTAP, MTCH1, MTHFD2, MTMR2, MTMR6, MTPN, MTRF1L, MTSS2, MTUS1, MVP, MXRA5, MXRA8, MYADM, MYH10, MYH11, MYL6, MYL6B, MYL9, MYLIP, MYLK, MYO10, MYO1B, MYO1D, MYO1E, MYO6, MYRIP, MYZAP, MZT2B, NAB2, NACA, NAGA, NAGK, NAMPT, NARS1, NAV1, NBDY, NCBP3, NCK2, NCKAP1, NCKAP5L, NCOA7, NCOR2, NDEL1, NDST1, NDUFA6, NDUFB6, NDUFS5, NECTIN1, NEDD9, NEMF, NES, NEU1, NEURL1B, NEXN, NFASC, NFATC3, NFIA, NFKB1, NFKB2, NFKBIA, NFKBIZ, NHERF2, NHSL2, NIBAN2, NID1, NID2, NIFK, NKTR, NME1, NME4, NNMT, NNT, NOP58, NOS3, NOSTRIN, NOTCH3, NOTCH4, NPC2, NPEPPS, NPHP3, NPNT, NPTN, NPTX2, NQO1, NR2F1, NR2F2, NR4A1, NR4A2, NR4A3, NRARP, NRBP1, NREP, NRIP1, NRP1, NRP2, NT5DC2, NTAN1, NTS, NUBP2, NUDC, NUDT4, NUFIP2, NUP188, NUPR1, NUTF2, OAF, OAT, OAZ1, OBSL1, OCIAD1, OGA, OGDH, OLFM1, OLFML2A, OLFML2B, OPTN, OR51E1, ORMDL3, OSBPL8, OSBPL9, OST4, P2RY14, P4HA1, P4HA2, P4HB, PABIR1, PACSIN2, PAG1, PAK1, PALLD, PALMD, PAM, PANX1, PAPSS1, PAPSS2, PARD3, PARD6G, PARM1, PARVA, PARVB, PBX1, PCBP1, PCBP2, PCDH17, PCDH18, PCOLCE, PCSK5, PDCD4, PDCD5, PDE3A, PDE5A, PDE8B, PDGFA, PDGFRB, PDIA3, PDIA4, PDK4, PDLIM3, PDLIM5, PDPN, PEA15, PECAM1, PEDS1, PELO, PEPD, PER1, PERP, PFDN2, PFKFB3, PFN1, PGAM1, PGF, PGK1, PGM2L1, PGM5, PHF20, PHIP, PHLDA1, PHLDB1, PICALM, PIEZO1, PIEZO2, PIK3R3, PIM3, PIP5K1C, PITPNC1, PKD2, PKHD1L1, PKIG, PKP4, PLA1A, PLAT, PLAU, PLAUR, PLCB1, PLCXD3, PLEKHA1, PLEKHA2, PLEKHM1, PLIN2, PLIN5, PLK2, PLOD2, PLOD3, PLPP1, PLPP3, PLPPR4, PLS3, PLSCR1, PLSCR4, PLVAP, PLXDC1, PLXDC2, PLXND1, PMAIP1, PMEPA1, PNP, PNPLA2, PNRC2, PODXL, POFUT2, POFUT4, POLE3, POLR1D, POLR1F, POLR2F, POLR2I, POLR2L, PON2, PPA1, PPA2, PPFIBP1, PPIB, PPM1D, PPM1G, PPM1K, PPP1CB, PPP1R12B, PPP1R12C, PPP1R14A, PPP1R14B, PPP1R15A, PPP2CA, PPP2CB, PPP2R5B, PPP4C, PPP4R1, PPTC7, PRCP, PRDM1, PRDM11, PRDM12, PRDX1, PRDX3, PRDX4, PRELID1, PREX1, PRKAG2, PRKAR1A, PRKAR1B, PRKCH, PRMT2IP, PROX1, PRSS23, PRXL2A, PSMA3, PSMB1, PSMB2, PSMB6, PSMB7, PSMB8, PSMC3, PSMC5, PSMC6, PSMD11, PSMD4, PSMD8, PTGS2, PTK2, PTMA, PTN, PTOV1, PTP4A2, PTP4A3, PTPN1, PTPN14, PTPN9, PTPRA, PTPRE, PTPRG, PTPRK, PTX3, PXDN, QSER1, QSOX1, RAB11B, RAB11FIP1, RAB11FIP3, RAB18, RAB1A, RAB30, RAB31, RAB35, RAB3IL1, RAB4A, RAB5A, RAB6A, RAB7A, RACK1, RAD23B, RAI14, RALA, RAMP2, RAN, RANBP1, RANBP9, RAP2A, RAPGEF1, RAPGEF2, RAPGEF4, RARA, RARG, RASA3, RASA4, RASD2, RASL12, RBBP5, RBL2, RBM18, RBM48, RBMS3, RBP1, RBPMS, RCAN1, RCAN2, RCC2, RCN2, RECQL, REEP1, REEP5, RELA, RELN, RFLNB, RFTN1, RGCC, RGS16, RGS3, RGS5, RGS7BP, RHEB, RHOA, RHOB, RHOJ, RHOQ, RILPL2, RLF, RMND5A, RND1, RND3, RNF10, RNF103, RNF122, RNF145, RNF152, RNF187, RNF19A, RNF19B, RNF216, RNF24, RNF40, RNH1, ROBO4, RPGR, RPL10A, RPL11, RPL12, RPL13, RPL13A, RPL15, RPL26, RPL27A, RPL29, RPL3, RPL30, RPL31, RPL32, RPL34, RPL37, RPL37A, RPL38, RPL39, RPL4, RPL41, RPL5, RPL6, RPL7, RPL7L1, RPL9, RPS12, RPS13, RPS14, RPS18, RPS2, RPS20, RPS21, RPS23, RPS24, RPS25, RPS27A, RPS29, RPS3A, RPS5, RPS6, RPS8, RRAGA, RRAS, RRP15, RRP36, RSL24D1, RSPO3, RSU1, RTL8C, RTRAF, RUNX1, RUNX1T1, RYBP, RYK, S100A4, S100A6, S1PR1, S1PR3, SAMD1, SAMD4B, SAMHD1, SAR1A, SAR1B, SARAF, SAT1, SATB1, SAV1, SBDS, SCAMP1, SCN3A, SCRN1, SCYL2, SDC2, SDC3, SDF4, SEC13, SEC14L1, SEC16A, SEC23IP, SEC24D, SEC31A, SEC61B, SEC61G, SEC62, SEL1L, SELE, SELENOM, SELENON, SELENOP, SELP, SEMA3A, SEMA3F, SEMA3G, SEMA4C, SEMA5A, SEPHS1, SERP1, SERPINB9, SERPINE1, SERPINE2, SERPING1, SERPINH1, SERTAD1, SERTAD2, SF3B2, SFRP1, SFXN3, SGCE, SGIP1, SGK1, SH2B3, SH2D3C, SH3BP5, SH3GL1, SH3GLB1, SH3PXD2A, SHC1, SHISA5, SHTN1, SIAH1, SIPA1L2, SKA2, SKI, SKIL, SLC12A2, SLC14A1, SLC25A25, SLC25A3, SLC25A31, SLC25A33, SLC25A39, SLC25A44, SLC25A6, SLC2A3, SLC31A1, SLC35A4, SLC38A1, SLC38A2, SLC39A7, SLC44A1, SLC44A2, SLC4A2, SLC6A1, SLC7A5, SLC8A1, SLCO2A1, SLCO3A1, SLIT3, SMAP2, SMARCA1, SMARCA4, SMC2, SMC4, SMC5, SMIM15, SMIM3, SMNDC1, SNAI1, SNAI2, SNRNP27, SNRPN, SOAT1, SOCS3, SOD1, SOD2, SOD3, SON, SORBS3, SORT1, SOX17, SOX4, SOX7, SP2, SPARC, SPARCL1, SPATS2L, SPEN, SPHK1, SPNS2, SPOCK2, SPON2, SPPL3, SPRED1, SPRY4, SPSB1, SPTBN1, SPTLC2, SPTSSA, SPTY2D1, SQSTM1, SRA1, SRC, SREK1IP1, SRGN, SRI, SRP14, SRP19, SRP54, SRPK2, SRSF4, SS18, SSBP1, SSBP3, SSBP4, SSH1, SSH2, SSR2, SSR4, SSRP1, ST3GAL1, ST6GAL1, ST8SIA4, STAB2, STARD13, STARD4, STAT6, STC1, STING1, STIP1, STK24, STK3, STK38L, STK39, STOM, STON2, STOX2, STRN, STRN3, STS, STT3B, STX12, STX3, SUB1, SULF1, SUMO2, SUN2, SUSD6, SVIL, SWAP70, SYDE1, SYNCRIP, SYNM, SYNPO, SYNPO2, SYT15, SYTL2, TACC2, TADA3, TAF13, TAGLN, TAGLN2, TANK, TAOK2, TAP1, TARS1, TAX1BP1, TBC1D1, TBC1D2B, TBC1D9B, TBCD, TBL1XR1, TBX2, TCEA1, TCF4, TCF7L1, TCF7L2, TCIM, TCP1, TEAD3, TENT4B, TENT5A, TERF2IP, TFF3, TFPI, TGFB1I1, TGFBI, TGFBR3, TGFBRAP1, TGIF2, THBD, THBS1, THSD7A, THY1, TIAM1, TIFA, TIMM13, TIMP1, TIMP2, TIMP3, TIPARP, TIPE1, TLE1, TLE3, TLL1, TLNRD1, TM2D2, TM4SF1, TM4SF18, TM9SF3, TMBIM1, TMBIM4, TMCC3, TMCO1, TMED2, TMED5, TMED9, TMEM120A, TMEM123, TMEM127, TMEM132A, TMEM138, TMEM167A, TMEM181, TMEM184B, TMEM219, TMEM230, TMEM273, TMEM33, TMEM47, TMEM50A, TMEM70, TMEM98, TMEM9B, TMT1A, TMTC1, TMTC2, TMX4, TNC, TNFAIP1, TNFAIP2, TNFAIP3, TNFRSF10D, TNFRSF1A, TNFSF10, TNIP2, TNKS2, TNPO1, TNRC6A, TNRC6B, TNS1, TNS3, TOB1, TOB2, TOMM20, TOMM22, TOP1, TOR1AIP2, TP53INP2, TPI1, TPM1, TPM2, TPM3, TPM4, TPPP3, TPT1, TRA2B, TRAK2, TRAM2, TRAPPC6B, TRIB1, TRIP11, TRIP6, TSC22D1, TSC22D2, TSHZ2, TSKU, TSPAN13, TSPAN14, TSPAN15, TSPAN2, TSPAN3, TSPAN4, TSPAN5, TSPAN7, TSPAN9, TUBA1C, TUBB, TUBB1, TUBB4B, TUBB6, TULP3, TUT7, TWSG1, TXLNA, TXN2, TXNIP, TXNL1, UACA, UBA2, UBAC1, UBAP2L, UBC, UBE2A, UBE2D2, UBE2H, UBE2J1, UBE2L3, UBE2R2, UBE2S, UBE4B, UBTF, UFC1, UFM1, UGCG, UGP2, UNC5B, UPP1, UQCRQ, USP1, USP10, USP11, USP33, USP47, USP9X, UTP11, UTP14C, UTP4, UXS1, VAMP2, VAMP5, VAPA, VASH1, VASN, VASP, VAT1, VCAM1, VCAN, VCL, VCP, VDAC1, VEGFA, VEGFC, VKORC1L1, VMP1, VPS26A, VPS37B, VPS51, VSIR, VWA1, VWF, WASHC5, WDR26, WDR70, WEE1, WFS1, WLS, WSB1, WWC2, WWC3, WWP1, WWTR1, XBP1, XRCC6, YAP1, YARS1, YBX3, YKT6, YPEL2, YWHAB, YWHAE, YWHAG, YWHAH, YWHAQ, YWHAZ, ZBTB10, ZBTB46, ZBTB7A, ZC3H12A, ZC3H15, ZC3HAV1, ZCCHC14, ZCCHC24, ZDHHC14, ZDHHC20, ZDHHC5, ZDHHC9, ZEB1, ZEB2, ZFAND2A, ZFAND3, ZFAND5, ZFHX3, ZFP36, ZFP91, ZMAT3, ZMIZ1, ZMYM2, ZNF207, ZNF24, ZNF281, ZNF385D, ZNF428, ZNF503, ZNF511, ZNF532, ZNF609, ZNF703, ZNF787, ZNHIT1

Column: 44276_2024_112_MOESM2_ESM.xlsx-Table_S3-Unnamed_7
Genes (1804): A2M, A4GALT, ABCA1, ABCC9, ABCE1, ABHD2, ABI3BP, ABL2, ACAN, ACAP2, ACE, ACKR1, ACKR3, ACKR5, ACLY, ACO2, ACSL3, ACTA2, ACTB, ACTN4, ACTR1B, ACTR3, ACVRL1, ADAM17, ADAM9, ADAMTS1, ADAMTS12, ADAMTS2, ADAMTS4, ADAMTS9, ADAP2, ADCY3, ADD3, ADGRA2, ADGRF5, ADGRG6, ADGRL4, ADH5, ADIPOR1, ADIPOR2, ADM, ADNP, ADO, ADRM1, AEBP1, AFAP1L1, AFAP1L2, AFDN, AGFG2, AGRN, AHR, AHSA1, AIDA, AIF1L, AKAP12, AKAP13, ALDH1A1, ALDH2, ALDH3A2, ALYREF, AMMECR1L, AMOTL1, ANGPT2, ANGPTL2, ANKRD17, ANO1, ANTXR1, ANXA1, ANXA2, ANXA5, ANXA6, AP1S2, AP3S1, APCDD1, API5, APLNR, APLP2, APMAP, APOBEC3C, APOD, APOL6, APOLD1, APPL1, AQP1, ARF3, ARF4, ARFGAP3, ARHGAP15, ARHGAP18, ARHGAP29, ARHGAP31, ARHGAP42, ARHGDIB, ARHGEF1, ARHGEF12, ARHGEF17, ARID1A, ARL15, ARL2, ARL2BP, ARL5B, ARL6IP1, ARLN, ARPC2, ARPC5L, ARPP19, ARRDC2, ARRDC3, ARSB, ASAH1, ASCC3, ASPH, ASPN, ATF2, ATF3, ATF6, ATG4C, ATP11A, ATP11C, ATP1A1, ATP1B3, ATP2A2, ATP2B4, ATP2C1, ATP5F1A, ATP5F1E, ATP5MC2, ATP5MC3, ATP5MF, ATP5PB, ATP6AP1, ATP6AP2, ATP6V0B, ATP6V0D1, ATP6V1A, AXL, AZIN1, B3GNT5, BACE1, BACE2, BAG1, BAG3, BASP1, BAX, BCAP29, BCL6, BCL6B, BCLAF1, BEX3, BGN, BHLHE40, BICD2, BIRC2, BLCAP, BLOC1S6, BLTP2, BLTP3B, BMI1, BMP1, BMP4, BNIP3, BOLA3, BPNT2, BRD4, BTBD3, BTG2, BTG3, BZW1, C11orf96, C12orf57, C1QTNF1, C1R, C1S, C1orf198, C1orf54, C21orf91, C2CD4B, C5orf24, C6orf89, C7, CACNA1H, CADM3, CALCOCO1, CALCOCO2, CALCRL, CALD1, CALM1, CALU, CAMK2N1, CAMK4, CAMKK2, CAPN2, CAPZA1, CARM1, CAV1, CAV2, CAVIN2, CAVIN3, CBX3, CBX4, CBX6, CCDC107, CCDC3, CCDC80, CCDC82, CCDC86, CCDC92, CCL2, CCL21, CCN1, CCN2, CCND2, CCNL1, CCSER2, CCT2, CCT4, CCT7, CD200, CD248, CD276, CD320, CD34, CD36, CD4, CD44, CD55, CD63, CD74, CD81, CD83, CD9, CD93, CD99, CDC123, CDC27, CDC42BPA, CDC42BPB, CDC42EP1, CDC42EP3, CDC42SE1, CDC50A, CDH11, CDH13, CDH5, CDH6, CDK12, CDK6, CDKN1A, CDKN1C, CDKN2B, CEACAM1, CEBPB, CEBPD, CEBPG, CEMIP2, CEP290, CEP350, CERCAM, CERS6, CFL1, CFLAR, CGGBP1, CHCHD1, CHCHD10, CHCHD2, CHD2, CHD3, CHIC2, CHLSN, CHMP1B, CHMP2A, CHMP2B, CHMP5, CHORDC1, CHST11, CHST15, CHSY1, CITED2, CITED4, CKAP4, CLDN5, CLEC14A, CLIC1, CLIC2, CLIC4, CLIP1, CLK1, CLMN, CLTA, CLTC, CLU, CMC2, CMPK1, CMTM3, CMTM6, CNBP, CNN2, CNN3, CNOT12, CNOT6, CNTN4, COL12A1, COL14A1, COL15A1, COL18A1, COL1A1, COL1A2, COL3A1, COL4A1, COL4A2, COL5A1, COL5A2, COL5A3, COL6A1, COL6A2, COL6A3, COLEC12, COLGALT1, COMMD2, COPA, COPB2, COPG1, COPRS, COPS7A, COQ10B, COTL1, COX7A2, COX8A, COXFA4L2, CPE, CPM, CPNE2, CPNE5, CPQ, CPSF2, CPXM2, CREB3L2, CREM, CRIP2, CRISPLD2, CRTC3, CRYAB, CSF2RB, CSF3, CSGALNACT2, CSNK1E, CSNK2A1, CSPG4, CSRNP1, CSRP2, CST3, CSTB, CTBP1, CTCF, CTDSPL, CTNNA1, CTNNAL1, CTNNB1, CTNND1, CTSB, CTSC, CTSH, CTSK, CTSZ, CTTNBP2NL, CUX1, CWC22, CXCL12, CXCL2, CXXC5, CYB5A, CYB5D1, CYB5R3, CYBRD1, CYCS, CYGB, CYLD, CYYR1, DAB2IP, DAP, DAPK3, DBI, DCAF10, DCAF5, DCTD, DDR2, DDX18, DDX5, DENND11, DENND2B, DEPP1, DESI2, DGCR2, DGKH, DHFR, DIPK2B, DKK3, DLC1, DLGAP4, DLL4, DMD, DMTN, DNAJA1, DNAJA4, DNAJB1, DNAJB4, DNAJB6, DNAJC1, DNAJC13, DNPH1, DNTTIP2, DOC2B, DOK6, DPY19L4, DPYSL3, DR1, DSP, DST, DTX4, DUSP1, DUSP14, DUSP23, DUSP6, DUSP8, DYNC1LI1, DYNC1LI2, DYSF, DZIP1, EAPP, EBF1, ECM1, ECM2, EDF1, EDIL3, EDNRA, EDNRB, EEF1A1, EEF1B2, EFEMP1, EFEMP2, EFHD1, EFNA1, EFNA5, EFNB2, EGFL6, EGFL7, EGR1, EGR2, EHD2, EHD4, EI24, EIF1, EIF1B, EIF2AK2, EIF2S2, EIF3D, EIF3I, EIF3J, EIF4A1, EIF4A2, EIF4E2, EIF4G1, EIF4G2, EIF4G3, EIF4H, EIF5A, ELAVL1, ELF2, ELL2, ELN, ELOB, ELOC, ELOVL1, ELOVL5, EMC3, EMC7, EMCN, EMP1, EMP2, EMP3, ENAH, ENC1, ENO1, ENPEP, ENPP2, ENTPD1, ENTREP1, EPB41L1, EPB41L2, EPB41L3, EPC1, EPC2, EPHA2, EPS8, ERBIN, ERC1, ERF, ERLEC1, ERO1A, ERP44, ESAM, ESM1, ESRRA, ETS1, EWSR1, EXT1, EXT2, F2R, F2RL3, F3, F8, FABP4, FABP5, FAM107A, FAM107B, FAM114A1, FAM13C, FAM167B, FAM171A1, FAM177A1, FAM20C, FAM219A, FAM241A, FAM43A, FAM89A, FAM91A1, FAT1, FBLIM1, FBLN2, FBLN5, FBXL5, FBXO11, FBXO7, FCHO2, FEM1C, FERMT2, FEZ1, FGD5, FGFR1OP2, FGL2, FHL1, FHL5, FILIP1L, FJX1, FKBP1A, FKBP4, FLNA, FLNB, FLOT1, FLOT2, FLRT2, FLT1, FLT4, FMNL3, FN1, FNDC3B, FNIP2, FOS, FOSB, FOSL2, FOXC1, FOXF1, FOXK1, FOXN3, FOXO1, FOXP4, FRMD8, FRZB, FSCN1, FSTL1, FTH1, FTL, FUBP1, FXYD5, FXYD6, FYTTD1, FZD1, FZD4, FZD8, G3BP1, G3BP2, GALNT1, GASK1B, GBA1, GBP4, GCC2, GDI1, GEM, GFOD1, GGT5, GGT7, GID8, GIMAP8, GIT1, GIT2, GJA1, GJA4, GJA5, GJC1, GLIS2, GLMP, GLO1, GLTP, GLUL, GNA11, GNA12, GNAI1, GNAI2, GNAQ, GNAS, GNE, GNG11, GNG12, GNPTAB, GNS, GOLGA4, GOLIM4, GOLPH3, GPC4, GPCPD1, GPI, GPM6A, GPRC5B, GPX3, GPX8, GRAMD1A, GRB10, GRB2, GRINA, GRN, GRSF1, GSN, GSPT1, GSTO1, GSTP1, GUCY1A1, GUCY1A2, GUCY1B1, GYPC, H1-0, H1-10, H2AJ, H2AZ1, H2AZ2, H3-3A, H3-3B, HACD3, HAGH, HAPLN3, HAPSTR1, HBEGF, HCFC1, HCFC1R1, HCLS1, HEBP2, HECA, HECW2, HEG1, HERPUD1, HEY1, HEYL, HIC1, HIF1A, HINT3, HIPK2, HIPK3, HM13, HNRNPAB, HNRNPF, HNRNPH2, HNRNPR, HOXA10, HOXD8, HOXD9, HPCAL1, HSP90AA1, HSP90AB1, HSPA1A, HSPA1B, HSPA5, HSPA8, HSPA9, HSPB1, HSPD1, HSPG2, HSPH1, HTRA1, ICAM1, ICAM4, ICMT, ID3, ID4, IDH2, IDI1, IER3, IFI27, IFI44L, IFI6, IFIT3, IFITM3, IFRD1, IGF2, IGF2R, IGFBP2, IGFBP3, IGFBP4, IGFBP5, IGFBP7, IKBIP, IL1R1, IL32, IL33, IL3RA, IL6, IL6ST, ILK, IMP3, INHBA, INHBB, INPP1, INSIG1, INSR, IPO11, IPO7, IQSEC1, IRAG1, IRF1, ISG15, ISYNA1, ITGA1, ITGA4, ITGA5, ITGA6, ITGA8, ITGAV, ITGB1, ITGB1BP1, ITGB5, ITIH5, ITM2A, ITM2C, ITPKC, ITPRID2, ITPRIP, ITPRIPL2, ITSN1, ITSN2, IVNS1ABP, JAG1, JAG2, JAM2, JAM3, JAZF1, JDP2, JMJD1C, JMY, JUN, JUNB, JUND, JUP, KANK2, KBTBD11, KBTBD2, KCNE4, KCTD12, KCTD15, KDM5C, KDM6B, KDR, KIAA0040, KIAA0319L, KIDINS220, KIF16B, KIF5B, KIRREL1, KITLG, KLF10, KLF4, KLF6, KLF7, KLF9, KLHDC10, KLHL21, KLHL23, KLHL24, KLHL42, KLHL5, KMT2E, KNOP1, KPNA4, KPNA6, KPNB1, KRT18, KTN1, LAMA4, LAMB1, LAMC1, LAMTOR3, LAP3, LAPTM4B, LAPTM5, LBH, LDLR, LEF1, LEO1, LEPR, LGALS1, LGALS3BP, LGMN, LHFPL6, LIF, LIFR, LIMCH1, LIMS1, LIN7C, LINGO1, LITAF, LMAN2, LMCD1, LMNA, LMO4, LMO7, LMOD1, LONP2, LOXL2, LPCAT2, LPCAT4, LPL, LPP, LRATD2, LRBA, LRP10, LRP5, LRP6, LRRC42, LRRC4B, LRRC58, LRRC59, LRRC8A, LRRC8C, LRRFIP1, LSM8, LTAP1, LTBP4, LUC7L, LURAP1L, LUZP1, LY6E, LY96, LYRM4, LYVE1, MACF1, MACROH2A1, MAF, MAFF, MAFK, MAGED2, MAML1, MAN1A1, MAN2A1, MAN2C1, MANBAL, MANF, MAP1B, MAP1LC3B, MAP2, MAP2K1, MAP2K3, MAP3K1, MAP3K20, MAP3K8, MAP4K4, MAP4K5, MAP7D1, MAPK1, MAPKAPK2, MAPRE2, MARCKS, MAST4, MATN2, MAZ, MBOAT7, MCAM, MCF2L, MCFD2, MCL1, MDH1, MDK, MECOM, MED10, MEDAG, MEF2A, MEF2D, MEOX1, MESD, MEST, METAP1, METRNL, MEX3D, MFAP2, MFGE8, MFN2, MFNG, MGST3, MICAL2, MIDN, MINDY2, MLEC, MLLT1, MLXIP, MMADHC, MMP11, MMP14, MMP2, MMRN1, MON1B, MPP7, MPRIP, MPZL1, MPZL2, MRC1, MRPL17, MRPL32, MRPL33, MRPL34, MRPL42, MRPS35, MSANTD3, MSC, MSL1, MSN, MSRB2, MSRB3, MSX1, MT1A, MT1X, MT2A, MTAP, MTCH1, MTHFD2, MTMR2, MTMR6, MTPN, MTRF1L, MTSS2, MTUS1, MVP, MXRA5, MXRA8, MYADM, MYH10, MYH11, MYL6, MYL6B, MYL9, MYLIP, MYLK, MYO10, MYO1B, MYO1D, MYO1E, MYO6, MYRIP, MYZAP, MZT2B, NAB2, NACA, NAGA, NAGK, NAMPT, NARS1, NAV1, NBDY, NCBP3, NCK2, NCKAP1, NCKAP5L, NCOA7, NCOR2, NDEL1, NDST1, NDUFA6, NDUFB6, NDUFS5, NECTIN1, NEDD9, NEMF, NES, NEU1, NEURL1B, NEXN, NFASC, NFATC3, NFIA, NFKB1, NFKB2, NFKBIA, NFKBIZ, NHERF2, NHSL2, NIBAN2, NID1, NID2, NIFK, NKTR, NME1, NME4, NNMT, NNT, NOP58, NOS3, NOSTRIN, NOTCH3, NOTCH4, NPC2, NPEPPS, NPHP3, NPNT, NPTN, NPTX2, NQO1, NR2F1, NR2F2, NR4A1, NR4A2, NR4A3, NRARP, NRBP1, NREP, NRIP1, NRP1, NRP2, NT5DC2, NTAN1, NTS, NUBP2, NUDC, NUDT4, NUFIP2, NUP188, NUPR1, NUTF2, OAF, OAT, OAZ1, OBSL1, OCIAD1, OGA, OGDH, OLFM1, OLFML2A, OLFML2B, OPTN, OR51E1, ORMDL3, OSBPL8, OSBPL9, OST4, P2RY14, P4HA1, P4HA2, P4HB, PABIR1, PACSIN2, PAG1, PAK1, PALLD, PALMD, PAM, PANX1, PAPSS1, PAPSS2, PARD3, PARD6G, PARM1, PARVA, PARVB, PBX1, PCBP1, PCBP2, PCDH17, PCDH18, PCOLCE, PCSK5, PDCD4, PDCD5, PDE3A, PDE5A, PDE8B, PDGFA, PDGFRB, PDIA3, PDIA4, PDK4, PDLIM3, PDLIM5, PDPN, PEA15, PECAM1, PEDS1, PELO, PEPD, PER1, PERP, PFDN2, PFKFB3, PFN1, PGAM1, PGF, PGK1, PGM2L1, PGM5, PHF20, PHIP, PHLDA1, PHLDB1, PICALM, PIEZO1, PIEZO2, PIK3R3, PIM3, PIP5K1C, PITPNC1, PKD2, PKHD1L1, PKIG, PKP4, PLA1A, PLAT, PLAU, PLAUR, PLCB1, PLCXD3, PLEKHA1, PLEKHA2, PLEKHM1, PLIN2, PLIN5, PLK2, PLOD2, PLOD3, PLPP1, PLPP3, PLPPR4, PLS3, PLSCR1, PLSCR4, PLVAP, PLXDC1, PLXDC2, PLXND1, PMAIP1, PMEPA1, PNP, PNPLA2, PNRC2, PODXL, POFUT2, POFUT4, POLE3, POLR1D, POLR1F, POLR2F, POLR2I, POLR2L, PON2, PPA1, PPA2, PPFIBP1, PPIB, PPM1D, PPM1G, PPM1K, PPP1CB, PPP1R12B, PPP1R12C, PPP1R14A, PPP1R14B, PPP1R15A, PPP2CA, PPP2CB, PPP2R5B, PPP4C, PPP4R1, PPTC7, PRCP, PRDM1, PRDX1, PRDX3, PRDX4, PRELID1, PREX1, PRKAG2, PRKAR1A, PRKAR1B, PRKCH, PRMT2IP, PROX1, PRSS23, PRXL2A, PSMA3, PSMB1, PSMB2, PSMB6, PSMB7, PSMB8, PSMC3, PSMC5, PSMC6, PSMD11, PSMD4, PSMD8, PTGS2, PTK2, PTMA, PTN, PTOV1, PTP4A2, PTP4A3, PTPN1, PTPN14, PTPN9, PTPRA, PTPRE, PTPRG, PTPRK, PTX3, PXDN, QSER1, QSOX1, RAB11B, RAB11FIP1, RAB11FIP3, RAB18, RAB1A, RAB30, RAB31, RAB35, RAB3IL1, RAB4A, RAB5A, RAB6A, RAB7A, RACK1, RAD23B, RAI14, RALA, RAMP2, RAN, RANBP1, RANBP9, RAP2A, RAPGEF1, RAPGEF2, RAPGEF4, RARA, RARG, RASA3, RASA4, RASD2, RASL12, RBBP5, RBL2, RBM18, RBM48, RBMS3, RBP1, RBPMS, RCAN1, RCAN2, RCC2, RCN2, RECQL, REEP1, REEP5, RELA, RELN, RFLNB, RFTN1, RGCC, RGS16, RGS3, RGS5, RGS7BP, RHEB, RHOA, RHOB, RHOJ, RHOQ, RILPL2, RLF, RMND5A, RND1, RND3, RNF10, RNF103, RNF122, RNF145, RNF152, RNF187, RNF19A, RNF19B, RNF216, RNF24, RNF40, RNH1, ROBO4, RPGR, RPL10A, RPL11, RPL12, RPL13, RPL13A, RPL15, RPL26, RPL27A, RPL29, RPL3, RPL30, RPL31, RPL32, RPL34, RPL37, RPL37A, RPL38, RPL39, RPL4, RPL41, RPL5, RPL6, RPL7, RPL7L1, RPL9, RPS12, RPS13, RPS14, RPS18, RPS2, RPS20, RPS21, RPS23, RPS24, RPS25, RPS27A, RPS29, RPS3A, RPS5, RPS6, RPS8, RRAGA, RRAS, RRP15, RRP36, RSL24D1, RSPO3, RSU1, RTL8C, RTRAF, RUNX1, RUNX1T1, RYBP, RYK, S100A4, S100A6, S1PR1, S1PR3, SAMD1, SAMD4B, SAMHD1, SAR1A, SAR1B, SARAF, SAT1, SATB1, SAV1, SBDS, SCAMP1, SCN3A, SCRN1, SCYL2, SDC2, SDC3, SDF4, SEC13, SEC14L1, SEC16A, SEC23IP, SEC24D, SEC31A, SEC61B, SEC61G, SEC62, SEL1L, SELE, SELENOM, SELENON, SELENOP, SELP, SEMA3A, SEMA3F, SEMA3G, SEMA4C, SEMA5A, SEPHS1, SERP1, SERPINB9, SERPINE1, SERPINE2, SERPING1, SERPINH1, SERTAD1, SERTAD2, SF3B2, SFRP1, SFXN3, SGCE, SGIP1, SGK1, SH2B3, SH2D3C, SH3BP5, SH3GL1, SH3GLB1, SH3PXD2A, SHC1, SHISA5, SHTN1, SIAH1, SIPA1L2, SKA2, SKI, SKIL, SLC12A2, SLC14A1, SLC25A25, SLC25A3, SLC25A33, SLC25A39, SLC25A44, SLC25A6, SLC2A3, SLC31A1, SLC35A4, SLC38A1, SLC38A2, SLC39A7, SLC44A2, SLC4A2, SLC6A1, SLC7A5, SLC8A1, SLCO2A1, SLCO3A1, SLIT3, SMAP2, SMARCA1, SMARCA4, SMC2, SMC4, SMC5, SMIM15, SMIM3, SMNDC1, SNAI1, SNAI2, SNRNP27, SNRPN, SOAT1, SOCS3, SOD1, SOD2, SOD3, SON, SORBS3, SORT1, SOX17, SOX4, SOX7, SP2, SPARC, SPARCL1, SPATS2L, SPEN, SPHK1, SPNS2, SPOCK2, SPON2, SPPL3, SPRED1, SPRY4, SPSB1, SPTBN1, SPTLC2, SPTSSA, SPTY2D1, SQSTM1, SRA1, SRC, SREK1IP1, SRGN, SRI, SRP14, SRP19, SRP54, SRPK2, SRSF4, SS18, SSBP1, SSBP3, SSBP4, SSH1, SSH2, SSR2, SSR4, SSRP1, ST3GAL1, ST6GAL1, ST8SIA4, STAB2, STARD13, STARD4, STAT6, STC1, STING1, STIP1, STK24, STK3, STK38L, STK39, STOM, STON2, STOX2, STRN, STRN3, STS, STT3B, STX12, STX3, SUB1, SULF1, SUMO2, SUN2, SUSD6, SVIL, SWAP70, SYDE1, SYNCRIP, SYNM, SYNPO, SYNPO2, SYT15, SYTL2, TACC2, TADA3, TAF13, TAGLN, TAGLN2, TANK, TAOK2, TAP1, TARS1, TAX1BP1, TBC1D1, TBC1D2B, TBC1D9B, TBCD, TBL1XR1, TBX2, TCEA1, TCF4, TCF7L1, TCF7L2, TCIM, TCP1, TEAD3, TENT4B, TENT5A, TERF2IP, TFF3, TFPI, TGFB1I1, TGFBI, TGFBR3, TGFBRAP1, TGIF2, THBD, THBS1, THSD7A, THY1, TIAM1, TIFA, TIMM13, TIMP1, TIMP2, TIMP3, TIPARP, TIPE1, TLE1, TLE3, TLL1, TLNRD1, TM2D2, TM4SF1, TM4SF18, TM9SF3, TMBIM1, TMBIM4, TMCC3, TMCO1, TMED2, TMED5, TMED9, TMEM120A, TMEM123, TMEM127, TMEM132A, TMEM138, TMEM167A, TMEM181, TMEM184B, TMEM219, TMEM230, TMEM273, TMEM33, TMEM47, TMEM50A, TMEM70, TMEM98, TMEM9B, TMT1A, TMTC1, TMTC2, TMX4, TNC, TNFAIP1, TNFAIP2, TNFAIP3, TNFRSF10D, TNFRSF1A, TNFSF10, TNIP2, TNKS2, TNPO1, TNRC6A, TNRC6B, TNS1, TNS3, TOB1, TOB2, TOMM20, TOMM22, TOP1, TOR1AIP2, TP53INP2, TPI1, TPM1, TPM2, TPM3, TPM4, TPPP3, TPT1, TRA2B, TRAK2, TRAM2, TRAPPC6B, TRIB1, TRIP11, TRIP6, TSC22D1, TSC22D2, TSHZ2, TSKU, TSPAN13, TSPAN14, TSPAN15, TSPAN2, TSPAN3, TSPAN4, TSPAN5, TSPAN7, TSPAN9, TUBA1C, TUBB, TUBB4B, TUBB6, TULP3, TUT7, TWSG1, TXLNA, TXN2, TXNIP, TXNL1, UACA, UBA2, UBAC1, UBAP2L, UBC, UBE2A, UBE2D2, UBE2H, UBE2J1, UBE2L3, UBE2R2, UBE2S, UBE4B, UBTF, UFC1, UFM1, UGCG, UGP2, UNC5B, UPP1, UQCRQ, USP1, USP10, USP11, USP33, USP47, USP9X, UTP11, UTP14C, UTP4, UXS1, VAMP2, VAMP5, VAPA, VASH1, VASN, VASP, VAT1, VCAM1, VCAN, VCL, VCP, VDAC1, VEGFA, VEGFC, VKORC1L1, VMP1, VPS26A, VPS37B, VPS51, VSIR, VWA1, VWF, WASHC5, WDR26, WDR70, WEE1, WFS1, WLS, WSB1, WWC2, WWC3, WWP1, WWTR1, XBP1, XRCC6, YAP1, YARS1, YBX3, YKT6, YPEL2, YWHAB, YWHAE, YWHAG, YWHAH, YWHAQ, YWHAZ, ZBTB10, ZBTB46, ZBTB7A, ZC3H12A, ZC3H15, ZC3HAV1, ZCCHC14, ZCCHC24, ZDHHC14, ZDHHC20, ZDHHC5, ZDHHC9, ZEB1, ZEB2, ZFAND2A, ZFAND3, ZFAND5, ZFHX3, ZFP36, ZFP91, ZMAT3, ZMIZ1, ZMYM2, ZNF207, ZNF24, ZNF281, ZNF385D, ZNF428, ZNF503, ZNF511, ZNF532, ZNF609, ZNF703, ZNF787, ZNHIT1
